Gene lists read by software from the paper's tables and supplementary files (Rummagene). Names were converted to human gene symbols, whatever the organism studied; row order is not kept.

Genes (6): BAG6, C6orf47, CLIC1, GPANK1, MSH5, PRB3
Column: tbeq-29-092.nxml--Group
Caption: alterations in NADPH diaphorase activity due to in vivo drug treatment are shown in **Table 6**  Densitometric evaluation of NADPH diaphorase positive staining in brain stem nucleiG1G2G3G4G5G6G7G8

Paper: PMC4434040
